Paper: PMC6449435
Source: Rummagene, which extracts columns of genes from supplementary tables. Genes are given as human symbols even where the study used another organism, and not in the table's order.

Column: Table_1.docx-0-Symbol
Caption: (Figure 6A). It is of note that in the FI-RSV group, the bleeding pathway (**Supplementary Tables 1**)  Click here for additional data file
Genes (23): REL, FGA, F9, PLG, PDPK1, MYD88, FERMT3, BRAF, ANGPT2, F2, ALOX5, INSR, CDK2, ITGB3, CST3, RASA1, SYK, SERPINC1, BIRC6, C3, CDK4, THBS1, ALB
